Gene lists read by software from the paper's tables and supplementary files (Rummagene). Names were converted to human gene symbols, whatever the organism studied; row order is not kept.

Genes (10): APP, C3, C3AR1, CCL19, CCL21, CCL27, CXCL12, CXCL13, CXCL9, GAL
Column: ECAM2021-9952060.nxml--Name
Caption: C3, GAL, C3AR1 of HJD intervention in metastatic CM by Cytoscape software (Figure 5(c), **Table 2**  Top 10 core genes in PPI networkCXCL12CXCL9CCL21C3CXCL13APPCCL19C3AR1CCL27GAL

Paper: PMC8241506
